Paper: PMC9830226
Source: Rummagene, which extracts columns of genes from supplementary tables. Genes are given as human symbols even where the study used another organism, and not in the table's order.

Column: main.nxml--Gene_name
Caption: construct that contained a sequence known to not induce stalling (20, 21, 22, 23) (**Table 2**)  Validation of screen hits by individual knockoutsIn screenaPoly-KABCF2BANF1BOP1DDX27DRG2EIF2AK2EIF6NOP2NPM1RACK1RPL19RPS25SKIV2L2ZNF598
Genes (12): ASCC3, ZNF598, TRIP4, ASCC2, GTPBP1, GTPBP2, PELO, GIGYF2, RACK1, EIF4E2, HBS1L, ABCE1

Column: main.nxml--Gene
Genes (14): RACK1, RPL19, EIF6, DDX27, BOP1, ZNF598, NPM1, MTREX, EIF2AK2, RPS25, NOP2, ABCF2, BANF1, DRG2
